Paper: PMC6345421
Source: Rummagene, which extracts columns of genes from supplementary tables. Genes are given as human symbols even where the study used another organism, and not in the table's order.

Column: pgen.1007603.s014.xlsx-S4_Table-Unnamed_1; pgen.1007603.s012.xlsx-S2_Table-Unnamed_3
Caption: SCOOP to ALSPAC (z-test, p>0.05) except for rs2245368 (PMS2L11 locus, z-test p = 3.81x10-5, **S4 Table**)  Difference in SCOOP OR when using ALSPAC as control dataset vs. UKHLS.(XLSX)  Click here for additional data file
Genes (87): UBE2E3, PGPEP1, KCNK3, PRKD1, SCARB2, TFAP2B, EHBP1, SEC16B, PTBP2, TCF7L2, CCDC171, FTO, DMXL2, CBLN1, ADCY3, STXBP6, NLRC3, BCDIN3D, SLC39A8, HHIP, ILRUN, FHIT, TOMM40, CLIP1, OLFM4, NT5C2, GPRC5B, GALNT10, NEGR1, GNAT2, ATP2A1, GNPDA2, ETS2, INO80E, RARB, FPGT-TNNI3K, GRP, LINGO2, RPTOR, GBE1, NRXN3, RMC1, CREB1, KCTD15, MAP2K5, POC5, SMG6, TAL1, ZBTB10, CADM2, RALYL, AGBL4, RABEP1, TLR4, QPCTL, HSD17B12, KAT8, LRP1B, ZFP64, USP37, EPB41L4B, MC4R, ASB4, LMX1B, CADM1, NAV1, TRIM66, MTIF3, FIGN, HIF1AN, ERBB4, ELAVL4, ZC3H4, TMEM18, CALCR, IFNGR1, HIP1, PRKN, ETV5, MTCH2, BDNF, RASA2, FOXO3, GRID1, SBK1, FUBP1, HNF4G

Column: pgen.1007603.s015.xlsx-S5_Table-Unnamed_1
Caption: loci in the thin vs control analysis, that reached conventional genome-wide significance (GWS) (p≤5x10-8) (**S5**)  Discovery, replication and meta-analysis results for 32 SNPs meeting P<10–5 in discovery association results of SCOOP vs STILTS analysis.(XLSX)  Click here for additional data file
Genes (28): PRDM6, SEMA3B, FTO, SNRPC, MTCL1, FAIM2, HIPK3, GJA5, LMX1B, SLC44A5, CDH22, PIK3C3, CACNA1B, CNTN6, PDE10A, CCND1, MC4R, ALKAL2, SPTLC2, TMEM18, TFAP2B, SEC16B, GNPDA2, RAP1GAP2, PKHD1, BAZ2B, ABI3BP, SLC39A8

Column: pgen.1007603.s019.xlsx-S9_Table-Unnamed_2
Caption: STILTS p = 5.99x10-6, SCOOP vs. UKHLS p = 2.13x10-6, BMI p = 2.3x10-13, **S9 Table**  Consistency of the direction of effect in candidate loci meeting p<1x10-5 in the discovery stages with BMI dataset GWAS.(XLSX)  Click here for additional data file
Genes (19): RANBP17, PKHD1, CDH22, ABI3BP, KCNJ3, PNOC, LMX1B, POU6F2, PIK3C3, BAZ2B, HOXA1, SLC7A14, CCND1, LRP5, PTBP2, SEMA3B, SLC44A5, MTCL1, PBX3

Column: pgen.1007603.s020.xlsx-S10_Table-Unnamed_1
Caption: number of loci previously associated with BMI tails and with different obesity classes [20] (**S10 Table**)  Published loci from GIANT, EGG and SCOOP 2013 not reaching genome-wide significance in our study.(XLSX)  Click here for additional data file
Genes (15): RPTOR, HOXB5, ETV5, GNAT2, BDNF, TFAP2B, PACS1, ADCY9, LEPR, ZZZ3, HNF4G, HS6ST3, PRKCH, OLFM4, NEGR1

Column: pgen.1007603.s017.xlsx-S7_Table-Unnamed_1
Caption: loci in the thin vs control analysis, that reached conventional genome-wide significance (GWS) (p≤5x10-8) (S5–**S7**)  Discovery, replication and meta-analysis results for 37 SNPs meeting P<10–5 in discovery association results of UKHLS vs STILTS analysis.(XLSX)  Click here for additional data file
Genes (30): MC4R, EYA4, ZNF343, SLC2A7, PHF2, KLF15, C3orf38, ASAH1, KCNJ3, LRP5, ONECUT1, CHCHD3, KNDC1, ADAMTS16, POMC, FOXN2, ACTN1, CDH23, PIGZ, UQCRC2, ZNF93, EDIL3, ADAMTS20, ZMAT3, CACNA1C, CADM2, INTU, COL8A2, PI15, PTPRU

Column: pgen.1007603.s013.xlsx-S3_Table-S3_Table_Nominally_significant_loci_for_non-additive_effect_in_extremes
Caption: remained significant after correction for the number of tests (p = 0.05/97*2 = ~0.0002, **S3 Table**)  Nominally significant loci for non-additive effect in extremes.(XLSX)  Click here for additional data file
Genes (14): SCARB2, LINGO2, STXBP6, CLIP1, ADCY3, CADM2, TCF7L2, MC4R, HSD17B12, QPCTL, CCDC171, FPGT-TNNI3K, ETS2, ZBTB10

Column: pgen.1007603.s016.xlsx-S6_Table-Unnamed_1
Caption: = 0.36 showed suggestive evidence of association in SCOOP vs UKHLS (p = 2.08x10-6, **S6 Table**)  Discovery, replication and meta-analysis results for 66 SNPs meeting P<10–5 in discovery association results of SCOOP vs UKHLS analysis.(XLSX)  Click here for additional data file
Genes (51): CEP120, ALS2CL, HOXA1, PTBP2, SULT1A1, PNOC, CCNY, RANBP17, LMX1B, CAMK1D, FAIM2, ANKS1B, RGS17, GPC6, NEGR1, PTH2R, LARGE1, SLC7A14, UNC13C, POU6F2, TFAP2D, GPR26, GNPDA2, COL13A1, CSMD1, SCD5, CDKAL1, CCSER1, TMT1B, RAB11FIP2, DCHS2, AGO4, ECT2L, PKHD1, MC4R, TP53TG3D, TENT5C, PTPRR, SEC16B, PBX3, FTO, CARD18, SOS1, FAT1, NXPH1, TMEM18, SNX5, SPATS2L, SLC38A11, ARC, ZFHX3
